Source: Rummagene, which extracts columns of genes from supplementary tables. Genes are given as human symbols even where the study used another organism, and not in the table's order.

Genes (26): ACVR1B APC ARID1A ARID1B ARID2 ATM B2M BRAF CASP8 CTNNB1 EGFR KDM5C KRAS MAP2K1 MAP3K1 MSH2 NF1 NFE2L2 NOTCH1 NOTCH2 PIK3CA PTEN SMAD4 STAG2 STK11 TP53
Column: 13059_2020_2175_MOESM1_ESM.xlsx-Table_S5-Unnamed_3
Caption: studies have revealed a varying degree of genetic divergence between primary tumors and metastases [7–**1**]  Additional file 1: Supplementary Tables S1-S8

Genes (956): ABCG4 ABI3 ABO ABRACL ACAD11 ACER3 ACOX2 ACP3 ACSF2 ACTR8 ADAM32 ADCY4 ADGRE5 ADH1B AGPAT1 AK5 AKAP12 AKIRIN1 ALDH3B2 ALDH7A1 ALG6 ALPK3 ANAPC16 ANKRD34C ANKRD45 ANO6 ANO9 ANTKMT ANXA5 AP1G2 APOBEC3C APOBEC3F APOBEC3H APOF APOL1 APOL6 ARHGDIB ARHGEF19 ARID1B ART4 AS3MT ASCC1 ASRGL1 ATAD2 ATAT1 ATIC ATP13A1 ATP1A1 ATP2B4 ATP6V0D1 ATP6V1C2 AURKB B3GNT7 B4GALNT4 B4GAT1 BARX1 BATF BCAT1 BCL11A BCL2A1 BCL6B BDKRB2 BEST3 BEX1 BLNK BMP5 BMP7 BMS1 BPHL BPNT1 BRD4 BRIP1 BSCL2 BST1 BST2 BTBD19 BUB1B C14orf93 C16orf54 C16orf89 C19orf33 C1GALT1 C1RL C1orf162 C1orf174 C1orf198 C1orf210 C2CD3 C2CD4A C5orf63 C6orf132 CA6 CA9 CABYR CACHD1 CADM3 CADPS CAPN2 CAPN9 CASP10 CASP8 CATSPERT CAVIN3 CC2D2A CCDC117 CCDC141 CCDC15 CCDC150 CCDC152 CCDC28B CCDC34 CCDC8 CCL28 CCNB1 CCNT2 CCR4 CCRL2 CD109 CD34 CD3D CD40 CD52 CD74 CDC50B CDC6 CDCA7 CDCA7L CDCP1 CDH10 CDH19 CDH2 CDH5 CDK2AP1 CDK5R2 CDK6 CDKN2B CDO1 CENPA CEP15 CEP170B CEP55 CFAP20DC CFI CHGB CHMP4C CHRNA1 CHRNB2 CHST10 CHTF8 CIART CKMT2 CLIP3 CLMP CMTM3 CMTM7 CMYA5 CNKSR1 CNNM1 CNTROB COA7 COL17A1 COMTD1 COPG2 COPS3 COQ3 COQ5 CORO1B COX14 COX7A1 CP CPLANE1 CPLX2 CPT1C CS CSAG1 CSF2RB CSF3R CTHRC1 CTNNA1 CTNNAL1 CTSC CXCL17 CYB561 CYB561D1 CYBA CYBRD1 CYP27A1 DBNDD1 DCLK2 DCPS DDO DDX43 DDX60 DEDD DEPDC7 DERL3 DHTKD1 DISP2 DKK1 DLAT DLEC1 DLX2 DLX4 DMAP1 DNA2 DNAH14 DNAJC22 DNAJC8 DNALI1 DNER DPPA2 DPY19L4 DRAM1 DSCAM DTD1 DUOXA1 DUSP26 DVL3 DYNLT5 DYSF DZIP1 E2F3 ECM1 EDN3 EED EFCAB11 EGF EHBP1L1 EHF EIF1AY EIF2S2 EIF4A1 EIF5A EIF5A2 EIPR1 ELF2 ELF3 ELF5 ELOVL3 ELOVL4 EMC6 ENDOD1 EPHA6 EPHA7 EPHX4 EPSTI1 ERBIN ERVMER34-1 ESD ESRP1 ESRP2 EVA1C EVI2A EVPLL EXD2 EXO5 EXOSC7 EXPH5 EYA4 EZR F2RL3 FAAP24 FAM135A FAM135B FAM162B FAM169A FAM171B FAM227B FAS FASTKD5 FAU FAXC FBP1 FBXO17 FERMT1 FERMT2 FEZ1 FGF10 FGF2 FGF20 FGFR1 FGR FKBP1C FLVCR2 FMO4 FOXJ1 FRMD5 FRRS1 FUCA2 FUT2 FUT3 FUT9 FZD6 GABRG1 GABRG2 GALNT3 GALNT6 GAP43 GAR1 GASK1B GBP1 GEMIN2 GEMIN5 GFAP GIMAP2 GINS2 GINS4 GIT1 GLDC GLIPR1L1 GLP1R GLRX5 GNA15 GNG12 GNGT2 GPC6 GPD1L GPN1 GPR132 GPR26 GPR61 GPR63 GPRIN1 GPX2 GRB7 GRHL2 GRSF1 GSDMC GSR GSTM5 GTF2A2 GYPC H1-3 H2AJ H3-3A H3C4 HAL HAUS4 HCN1 HDAC1 HDDC2 HEG1 HFM1 HHIPL1 HHIPL2 HM13 HMGCL HMGCLL1 HMGN1 HMSD HOXB9 HPN HTATIP2 IARS2 ICA1 ICAM1 ICAM4 IDE IDH1 IFFO1 IFIT2 IFIT3 IFITM1 IFT20 IGF1 IGF2BP3 IGFN1 IGSF3 IGSF9B IL1R1 IL1RAP IL22RA1 IL23A ILDR1 INPP5D IRAK3 IRF6 ITGB7 KCNE3 KCNIP1 KCNK1 KCNK3 KCNT2 KCTD20 KDF1 KDM5D KDM6A KHDRBS1 KIAA2013 KIF15 KIF3C KIF7 KLHDC7A KLHL14 KLHL6 KPNA7 KRABD3 KRT15 KRT18 KRT8 KRT80 KRTCAP2 L1TD1 LAD1 LAMB3 LAPTM5 LARP6 LATS2 LCLAT1 LDAF1 LDHA LDHC LEFTY2 LGALS3BP LGR6 LIMS2 LIN28B LIN7A LIN9 LIPH LOXL4 LPIN3 LRG1 LRP11 LRP8 LRRC31 LRRC47 LRRC7 LRRC8E LRRCC1 LRRN3 LSM4 LTBP2 LURAP1 LXN LZIC MACROD1 MACROH2A2 MAGEA1 MAGEA10 MAGEA12 MAGEA2B MAGEC2 MAGED1 MAL MAMDC2 MANBAL MANEA MANF MAP6 MAP6D1 MARK4 MARVELD1 MARVELD2 MAT2B MBTPS1 MCM8 MDC1 ME1 MED12L MED30 MEST METTL23 MFAP2 MGAT3 MGAT4B MGST1 MIP MIS12 MKRN3 MMP1 MMRN2 MORN4 MPHOSPH10 MPV17 MPZL2 MRM2 MRPL2 MRPL57 MSH4 MSRB3 MST1R MT3 MTERF1 MTFP1 MTHFD1L MTMR7 MUC1 MUC15 MUC21 MX2 MYD88 MYO1G N4BP1 NANOG NANP NAXE NBEA NBPF3 NCF4 NCMAP NCOA6 NDRG3 NDST4 NDUFB4 NECTIN1 NECTIN4 NEDD1 NEK2 NEK3 NEK8 NELFA NFE2 NFXL1 NFYC NIBAN2 NKAPL NKX2-1 NLRC5 NMI NOB1 NOD1 NOPCHAP1 NPR2 NPY4R NR0B2 NR2C2AP NRAS NRSN2 NSMAF NSUN6 NUMB NUP133 NWD2 OAS1 OAS2 OAS3 OAZ2 OCIAD2 OCRL OGDHL OLA1 OLFML3 OPLAH ORC1 OS9 OSER1 OTX1 P2RX1 P2RX7 P2RY2 PABPC1L PAQR5 PARD3 PARP11 PBK PCDHGC4 PCMT1 PCSK9 PDCD2L PDCL3 PDE3B PDIA4 PDZRN4 PEAR1 PEG10 PFAS PGD PHETA2 PHF10 PHLPP2 PIGT PIK3R1 PIP4K2C PIP5K1A PLAU PLBD1 PLCB2 PLEK2 PLPP7 PNMA1 PNMA8A POF1B POLD3 POLG2 POLR2D PON1 PON3 POPDC1 POPDC3 POTEF PPFIA4 PPFIBP1 PPFIBP2 PPP1R9A PPT1 PRAME PRDM5 PRF1 PRKRA PRMT6 PROCR PROM2 PRPF18 PRPF6 PRPH PRR11 PRR15L PRRC1 PRRC2A PRSS22 PRUNE1 PRX PSAT1 PSD4 PSMB8 PSMB9 PSMD14 PSMD8 PSORS1C1 PTGDS PTGR2 PTPN14 PTPN7 PTPRZ1 PYGL QTRT2 RAB13 RAB15 RAB19 RAB22A RAB25 RAB31 RAB32 RAB34 RAB3C RAB4A RAB6C RAD1 RAD51AP1 RAE1 RALGPS2 RALYL RARG RASGEF1A RASSF2 RBM43 RCC1 RCSD1 RECQL5 REEP2 REPIN1 RFC4 RFX4 RFX5 RGS1 RHBDF1 RHBDL2 RIC3 RIMS2 RIN3 RIPK3 RNASEL RNF169 RNF175 RNF212 RNF5 RNPEP RNPEPL1 ROCK2 ROMO1 RPL19 RPL21 RPL22L1 RPL23A RPL26L1 RPL30 RPL41 RPL7 RPL7L1 RPN2 RPP25 RPRD1A RPRD1B RPS3 RPS4X RPS6KB2 RPS7 RRM2 RRP12 RRP9 RSPO2 RSPO4 RTKN S100A10 S100A11 S100A14 S100A6 S100A9 S100P SACK1F SACK1G SAMD9 SCG5 SCN2B SCN3A SCRN1 SDC1 SDCBP2 SDK2 SDR42E1 SEC11A SELP SEM1 SENP3 SENP5 SERBP1 SERINC4 SERP2 SERPINA1 SERPINB1 SERPINB5 SERPING1 SETD9 SETDB1 SEZ6L2 SFN SGK3 SIX4 SKI SLAMF8 SLC15A2 SLC15A3 SLC16A1 SLC16A4 SLC16A5 SLC1A3 SLC22A17 SLC25A33 SLC25A35 SLC2A1 SLC2A3 SLC34A2 SLC35F1 SLC37A3 SLC38A2 SLC39A1 SLC39A14 SLC39A4 SLC44A4 SLC5A1 SLC66A3 SLFN12 SLFN12L SMC1B SMPDL3B SMTNL2 SMYD5 SNAI1 SNAP25 SNAPC1 SNAPC3 SNN SNX19 SOX21 SP100 SP140L SPAAR SPAG5 SPATA12 SPC24 SPDL1 SPHKAP SPR SPTSSB SRGN SRSF12 SSR2 ST14 ST6GALNAC1 STAT1 STEAP4 STING1 STIP1 STMN1 STMP1 STX16 STXBP5L SULF1 SULT1C2 SULT1C4 SUMO2 SYCP2 SYF2 SYNE4 SYT10 SYT17 SYTL3 TACC1 TACR3 TALDO1 TANK TBCB TBX6 TCEAL7 TCF15 TCIM TDRKH TEAD4 TESMIN TEX9 TFF3 TFIP11 TFPI2 TGDS TGFA TGFB1I1 THNSL2 TIMELESS TIMM10 TIMM8B TIMP4 TINCR TKT TLCD3A TLR3 TM4SF1 TM7SF2 TM9SF4 TMBIM1 TMCO4 TMEM100 TMEM106A TMEM147 TMEM237 TMPRSS13 TMPRSS4 TMSB4Y TMT1A TNFAIP2 TNFRSF10A TNFRSF10B TNFRSF10D TNFRSF1A TNFSF10 TNNC1 TNS4 TOX3 TPX2 TRAF5 TRIM22 TRIM38 TRIM58 TRIM59 TRMT6 TRPM3 TSKU TSLIG1 TSPYL5 TSTD1 TTC22 TTC8 TTPAL TUBA1A TUBB4A TUBG2 TUT4 TVP23A TXLNA TYMS UBA2 UBA7 UBASH3A UBE2T UBE3D UCHL1 ULK2 UNC13A UNC5CL UQCC6 VGLL3 VHL VIM VIRMA VWDE WDFY3 WDR5 WIF1 XKR6 XPO5 YBX2 YBX3 YRDC ZBP1 ZBTB18 ZC3H11A ZC3H14 ZC3HAV1L ZDHHC13 ZFAND4 ZFP3 ZFP36L1 ZFP42 ZFP82 ZFY ZNF132 ZNF135 ZNF208 ZNF24 ZNF256 ZNF287 ZNF296 ZNF311 ZNF334 ZNF365 ZNF382 ZNF391 ZNF404 ZNF418 ZNF439 ZNF454 ZNF485 ZNF502 ZNF530 ZNF532 ZNF540 ZNF544 ZNF556 ZNF572 ZNF578 ZNF582 ZNF589 ZNF607 ZNF662 ZNF665 ZNF667 ZNF669 ZNF677 ZNF681 ZNF684 ZNF728 ZNF750 ZNF772 ZNF804A ZNF83 ZNF879 ZNF880 ZNF883 ZNF98 ZRSR2 ZSCAN12 ZSCAN16 ZSCAN18 ZSCAN23 ZUP1 ZYG11A
Column: 13059_2020_2175_MOESM1_ESM.xlsx-Table_S6-Table_S6_Genes_with_promoter_methylation_levels_negatively_correlated_with_mRNA_expression
Caption: studies have revealed a varying degree of genetic divergence between primary tumors and metastases [7–**1**]  Additional file 1: Supplementary Tables S1-S8

Genes (961): ABCG4 ABI3 ABO ABRACL ACAD11 ACER3 ACOX2 ACP3 ACSF2 ACTL10 ACTR8 ADAM32 ADCY4 ADGRE5 ADH1B AGPAT1 AK5 AKAP12 AKIRIN1 ALDH3B2 ALDH7A1 ALG6 ALPK3 ANAPC16 ANKRD34C ANKRD45 ANO6 ANO9 ANTKMT ANXA5 AP1G2 APOBEC3C APOBEC3F APOBEC3H APOF APOL1 APOL6 ARHGDIB ARHGEF19 ARID1B ART4 AS3MT ASCC1 ASRGL1 ATAD2 ATAT1 ATIC ATP13A1 ATP1A1 ATP2B4 ATP6V0D1 ATP6V1C2 AURKB B3GNT7 B4GALNT4 B4GAT1 BARX1 BATF BCAT1 BCL11A BCL2A1 BCL6B BDKRB2 BEST3 BEX1 BLNK BMP5 BMP7 BMS1 BPHL BPNT1 BRD4 BRIP1 BSCL2 BST1 BST2 BTBD19 BTBD8 BUB1B C14orf93 C16orf54 C16orf89 C19orf33 C1GALT1 C1RL C1orf162 C1orf174 C1orf198 C1orf210 C2CD3 C2CD4A C2orf15 C5orf63 C6orf132 CA6 CA9 CABYR CACHD1 CADM3 CADPS CAPN2 CAPN9 CASP10 CASP8 CATSPERT CAVIN3 CC2D2A CCDC117 CCDC141 CCDC15 CCDC150 CCDC152 CCDC28B CCDC34 CCDC8 CCL28 CCNB1 CCNT2 CCR4 CCRL2 CD109 CD34 CD3D CD40 CD52 CD74 CDC50B CDC6 CDCA7 CDCA7L CDCP1 CDH10 CDH19 CDH2 CDH5 CDK2AP1 CDK5R2 CDK6 CDKN2B CDO1 CENPA CEP15 CEP170B CEP55 CFAP20DC CFI CHGB CHMP4C CHRNA1 CHRNB2 CHST10 CHTF8 CIART CKMT2 CLIP3 CLMP CMTM3 CMTM7 CMYA5 CNKSR1 CNNM1 CNTROB COA7 COL17A1 COMTD1 COPG2 COPS3 COQ3 COQ5 CORO1B COX14 COX7A1 CP CPLANE1 CPLX2 CPT1C CS CSAG1 CSF2RB CSF3R CTHRC1 CTNNA1 CTNNAL1 CTSC CXCL17 CYB561 CYB561D1 CYBA CYBRD1 CYP27A1 DBNDD1 DCLK2 DCPS DDO DDX43 DDX60 DEDD DEPDC7 DERL3 DHTKD1 DISP2 DKK1 DLAT DLEC1 DLX2 DLX4 DMAP1 DNA2 DNAH14 DNAJC22 DNAJC8 DNALI1 DNER DPPA2 DPY19L4 DRAM1 DSCAM DTD1 DUOXA1 DUSP26 DVL3 DYNLT5 DYSF DZIP1 E2F3 ECM1 EDN3 EED EFCAB11 EGF EHBP1L1 EHF EIF1AY EIF2S2 EIF4A1 EIF5A EIF5A2 EIPR1 ELF2 ELF3 ELF5 ELOVL3 ELOVL4 EMC6 ENDOD1 EPHA6 EPHA7 EPHX4 EPSTI1 ERBIN ERVMER34-1 ESD ESRP1 ESRP2 EVA1C EVI2A EVPLL EXD2 EXO5 EXOSC7 EXPH5 EYA4 EZR F2RL3 FAAP24 FAM135A FAM135B FAM162B FAM169A FAM171B FAM227B FAS FASTKD5 FAU FAXC FBP1 FBXO17 FERMT1 FERMT2 FEZ1 FGF10 FGF2 FGF20 FGFR1 FGR FKBP1C FLVCR2 FMO4 FOXJ1 FRMD5 FRRS1 FUCA2 FUT2 FUT3 FUT9 FZD6 GABRG1 GABRG2 GALNT3 GALNT6 GAP43 GAR1 GASK1B GBP1 GEMIN2 GEMIN5 GFAP GIMAP2 GINS2 GINS4 GIT1 GLDC GLIPR1L1 GLP1R GLRX5 GNA15 GNG12 GNGT2 GPC6 GPD1L GPN1 GPR132 GPR26 GPR61 GPR63 GPRIN1 GPX2 GRB7 GRHL2 GRSF1 GSDMC GSR GSTM5 GTF2A2 GYPC H1-3 H2AJ H3-3A H3C4 HAL HAUS4 HCN1 HDAC1 HDDC2 HEG1 HFM1 HHIPL1 HHIPL2 HM13 HMGCL HMGCLL1 HMGN1 HMSD HOXB9 HPN HTATIP2 IARS2 ICA1 ICAM1 ICAM4 IDE IDH1 IFFO1 IFIT2 IFIT3 IFITM1 IFT20 IGF1 IGF2BP3 IGFN1 IGSF3 IGSF9B IL1R1 IL1RAP IL22RA1 IL23A ILDR1 INPP5D IRAK3 IRF6 ITGB7 KCNE3 KCNIP1 KCNK1 KCNK3 KCNT2 KCTD20 KDF1 KDM5D KDM6A KHDRBS1 KIAA2013 KIF15 KIF3C KIF7 KLHDC7A KLHL14 KLHL6 KPNA7 KRABD3 KRT15 KRT18 KRT8 KRT80 KRTCAP2 L1TD1 LAD1 LAMB3 LAPTM5 LARP6 LATS2 LCLAT1 LDAF1 LDHA LDHC LEFTY2 LGALS3BP LGR6 LIMS2 LIN28B LIN7A LIN9 LIPH LOXL4 LPIN3 LRG1 LRP11 LRP8 LRRC31 LRRC47 LRRC7 LRRC8E LRRCC1 LRRN3 LSM4 LTBP2 LURAP1 LXN LZIC MACROD1 MACROH2A2 MAGEA1 MAGEA10 MAGEA12 MAGEA2B MAGEC2 MAGED1 MAL MAMDC2 MANBAL MANEA MANF MAP6 MAP6D1 MARK4 MARVELD1 MARVELD2 MAT2B MBTPS1 MCM8 MDC1 ME1 MED12L MED30 MEST METTL23 MFAP2 MGAT3 MGAT4B MGST1 MIP MIS12 MKRN3 MMP1 MMRN2 MORN4 MPHOSPH10 MPV17 MPZL2 MRM2 MRPL2 MRPL57 MSH4 MSRB3 MST1R MT3 MTCL3 MTERF1 MTFP1 MTHFD1L MTMR7 MUC1 MUC15 MUC21 MX2 MYD88 MYO1G N4BP1 NANOG NANP NAXE NBEA NBPF3 NCF4 NCMAP NCOA6 NDRG3 NDST4 NDUFB4 NECTIN1 NECTIN4 NEDD1 NEK2 NEK3 NEK8 NELFA NFE2 NFXL1 NFYC NIBAN2 NKAPL NKX2-1 NLRC5 NMI NOB1 NOD1 NOPCHAP1 NPR2 NPY4R NR0B2 NR2C2AP NRAS NRSN2 NSMAF NSUN6 NUMB NUP133 NWD2 OAS1 OAS2 OAS3 OAZ2 OCIAD2 OCRL OGDHL OLA1 OLFML3 OPLAH ORC1 OS9 OSER1 OTX1 P2RX1 P2RX7 P2RY2 PABPC1L PAQR5 PARD3 PARP11 PBK PCDHGC4 PCMT1 PCSK9 PDCD2L PDCL3 PDE3B PDIA4 PDZRN4 PEAR1 PEG10 PFAS PGD PHETA2 PHF10 PHLPP2 PIGT PIK3R1 PIP4K2C PIP5K1A PLAU PLBD1 PLCB2 PLEK2 PLEKHG7 PLPP7 PNMA1 PNMA8A POF1B POLD3 POLG2 POLR2D PON1 PON3 POPDC1 POPDC3 POTEF PPFIA4 PPFIBP1 PPFIBP2 PPP1R9A PPT1 PRAME PRDM5 PRF1 PRKRA PRMT6 PROCR PROM2 PRPF18 PRPF6 PRPH PRR11 PRR15L PRRC1 PRRC2A PRSS22 PRUNE1 PRX PSAT1 PSD4 PSMB8 PSMB9 PSMD14 PSMD8 PSORS1C1 PTGDS PTGR2 PTPN14 PTPN7 PTPRZ1 PYGL QTRT2 RAB13 RAB15 RAB19 RAB22A RAB25 RAB31 RAB32 RAB34 RAB3C RAB4A RAB6C RAD1 RAD51AP1 RAE1 RALGPS2 RALYL RARG RASGEF1A RASSF2 RBM43 RCC1 RCSD1 RECQL5 REEP2 REPIN1 RFC4 RFX4 RFX5 RGS1 RHBDF1 RHBDL2 RIC3 RIMS2 RIN3 RIPK3 RNASEL RNF169 RNF175 RNF212 RNF5 RNPEP RNPEPL1 ROCK2 ROMO1 RPL19 RPL21 RPL22L1 RPL23A RPL26L1 RPL30 RPL41 RPL7 RPL7L1 RPN2 RPP25 RPRD1A RPRD1B RPS3 RPS4X RPS6KB2 RPS7 RRM2 RRP12 RRP9 RSPO2 RSPO4 RTKN S100A10 S100A11 S100A14 S100A6 S100A9 S100P SACK1F SACK1G SAMD9 SCG5 SCN2B SCN3A SCRN1 SDC1 SDCBP2 SDK2 SDR42E1 SEC11A SELP SENP3 SENP5 SERBP1 SERINC4 SERP2 SERPINA1 SERPINB1 SERPINB5 SERPING1 SETD9 SETDB1 SEZ6L2 SFN SGK3 SIX4 SKI SLAMF8 SLC15A2 SLC15A3 SLC16A1 SLC16A4 SLC16A5 SLC1A3 SLC22A17 SLC25A33 SLC25A35 SLC2A1 SLC2A3 SLC34A2 SLC35F1 SLC37A3 SLC38A2 SLC39A1 SLC39A14 SLC39A4 SLC44A4 SLC5A1 SLC66A3 SLFN12 SLFN12L SMC1B SMPDL3B SMTNL2 SMYD5 SNAI1 SNAP25 SNAPC1 SNAPC3 SNN SNX19 SOX21 SP100 SP140L SPAAR SPAG5 SPATA12 SPC24 SPDL1 SPHKAP SPR SPTSSB SRGN SRSF12 SSR2 ST14 ST6GALNAC1 STAT1 STEAP4 STING1 STIP1 STMN1 STMP1 STX16 STXBP5L SULF1 SULT1C2 SULT1C4 SUMO2 SYCP2 SYF2 SYNE4 SYT10 SYT17 SYTL3 TACC1 TACR3 TALDO1 TANK TBCB TBCE TBX6 TCEAL7 TCF15 TCIM TDRKH TEAD4 TESMIN TEX9 TFF3 TFIP11 TFPI2 TGDS TGFA TGFB1I1 THNSL2 TIMELESS TIMM10 TIMM8B TIMP4 TINCR TKT TLCD3A TLR3 TM4SF1 TM7SF2 TM9SF4 TMBIM1 TMCO4 TMEM100 TMEM106A TMEM147 TMEM237 TMPRSS13 TMPRSS4 TMSB4Y TMT1A TNFAIP2 TNFRSF10A TNFRSF10B TNFRSF10D TNFRSF1A TNFSF10 TNNC1 TNS4 TOX3 TPX2 TRAF5 TRIM22 TRIM38 TRIM58 TRIM59 TRMT6 TRPM3 TSKU TSLIG1 TSPYL5 TSTD1 TTC22 TTC8 TTPAL TUBA1A TUBB4A TUBG2 TUT4 TVP23A TXLNA TYMS UBA2 UBA7 UBASH3A UBE2T UBE3D UCHL1 ULK2 UNC13A UNC5CL UQCC6 VGLL3 VHL VIM VIRMA VWDE WDFY3 WDR5 WIF1 XKR6 XPO5 YBX2 YBX3 YRDC ZBP1 ZBTB18 ZC3H11A ZC3H14 ZC3HAV1L ZDHHC13 ZFAND4 ZFP3 ZFP36L1 ZFP42 ZFP82 ZFY ZNF132 ZNF135 ZNF208 ZNF24 ZNF256 ZNF287 ZNF296 ZNF311 ZNF334 ZNF365 ZNF382 ZNF391 ZNF404 ZNF418 ZNF439 ZNF454 ZNF485 ZNF502 ZNF530 ZNF532 ZNF540 ZNF544 ZNF556 ZNF572 ZNF578 ZNF582 ZNF589 ZNF607 ZNF662 ZNF665 ZNF667 ZNF669 ZNF677 ZNF681 ZNF684 ZNF728 ZNF750 ZNF772 ZNF804A ZNF83 ZNF879 ZNF880 ZNF883 ZNF98 ZRSR2 ZSCAN12 ZSCAN16 ZSCAN18 ZSCAN23 ZUP1 ZYG11A
Column: 13059_2020_2175_MOESM1_ESM.xlsx-Table_S6-Unnamed_1
Caption: studies have revealed a varying degree of genetic divergence between primary tumors and metastases [7–**1**]  Additional file 1: Supplementary Tables S1-S8

Genes (30): ALX1 CAVIN2 CAVIN3 CCDC9B CD302 CDX2 CNKSR1 DAB2 FXYD3 GRB7 HKDC1 IL1B IL20RA ISL1 KYNU LXN MKRN3 PDCD1LG2 PTMS QPCT RTKN SELENBP1 SLFN12 SPP1 SRGN STAT5A TMEM40 VAMP5 VIM ZNF502
Column: 13059_2020_2175_MOESM1_ESM.xlsx-Table_S7-Unnamed_1
Caption: studies have revealed a varying degree of genetic divergence between primary tumors and metastases [7–**1**]  Additional file 1: Supplementary Tables S1-S8

Paper: PMC7640699
